Source: Rummagene, which extracts columns of genes from supplementary tables. Genes are given as human symbols even where the study used another organism, and not in the table's order.

Genes (8): FUCA1, RHNO1, NOP2, BCL3, PRH1, OR8S1, OTOF, STRADA
Column: ott-14-2085.nxml--Gene
Caption: and one in cold tumors. Detailed information on the eight genes is provided in **Table 3**  Detailed Information of the Eight Genes in the Prediction ModelOTOFBCL3NOP2STRADAPRH1C12orf32OR8S1FUCA1

Paper: PMC7997590
